Paper: PMC9250987
Gene lists read by software from the paper's tables and supplementary files (Rummagene). Names were converted to human gene symbols, whatever the organism studied; row order is not kept.

Column: Table1.XLSX-Sheet1-Gene_set_A
Caption: Click here for additional data file
Genes (601): SYT11, SALL2, FIBIN, PTPN13, AEBP1, KIF1A, ADCY5, SSBP2, FGF2, TCEAL2, DACT3, FAM229B, GFRA3, RCAN2, CD79B, AKT3, FZD8, VSTM2L, COL4A4, S100A12, TAGLN, SMARCD3, NDN, RASL12, ARMCX2, HEYL, TGFB1I1, CYP1B1, FEZ1, C3orf80, AXL, CHST3, LYNX1, HMCN1, AKAP12, EEF1A2, ACTG2, AMOTL1, APOD, ITGBL1, NDNF, PGM5, CHGA, PHYHD1, TSHZ3, C11orf96, ADAMTS12, CTXN1, PALM, IGFBPL1, DCBLD2, AMIGO2, P2RY2, PCDHGC3, NXN, NFASC, CAVIN1, GPC3, GUCY1A1, FBLN1, SERPINE1, GGT5, LRRC4B, SPEG, GREM2, ZCCHC24, DNAJB5, PLTP, RSPO3, MID2, C4B, FCER1A, GAREM2, GNAO1, ANXA1, OGN, SGCD, VCAN, TCF7L1, PTGER1, C16orf89, MEOX2, GAPT, TMTC1, MXRA7, ASB2, CH25H, HOXA4, GAS7, ISLR, BHLHA15, MRGPRF, TCF21, LDB3, NTN1, PDE3A, SHISAL1, ADAMTS1, CTSK, PHLDB2, VIP, CLDN5, COL14A1, LHFPL6, TENT5B, KRT81, TMEM200B, SGCE, PDE2A, CPXM1, LRRN1, ECEL1, ST6GALNAC5, FBXL7, DCN, THBS1, ATP1B2, SGCA, DPT, LZTS1, SYNPO, CLC, SPON1, PRDM8, FAM124A, ADGRA2, TACR2, DZIP1, CACNA1H, ITGA8, TMEM100, ENTPD3, CLEC10A, GLI1, FMO2, CILP2, FGF10, PTHLH, ANGPTL2, SFRP2, CDA, MYOCD, MOXD1, APOB, TUSC3, MAP1A, MYOC, SDC2, ETV1, ITIH5, CARTPT, ABCA8, TWIST2, FNDC4, EBF1, SEMA3A, TUBB6, FOXF1, TUBA1A, ZNF423, MAP1B, SPARCL1, PLPP4, PDGFRL, KCNMA1, CACNA1C, GPSM1, CES1, KRT80, CCN3, SLC24A3, ITGA9, TTLL7, MRC2, L1CAM, PCDHB5, MMRN1, PPP1R14A, ABI3BP, STMN2, AOC3, ROR2, CRLF1, OLFML3, LRRC32, FAP, COL8A1, NNMT, EFHD1, NGFR, DDR2, WNT9A, PCP4L1, ZNF853, ACKR1, POSTN, RNF150, CNRIP1, TMIGD3, SYNPO2, SHISA3, FAM107A, HSPB8, EPHX3, IGFBP1, HSPB6, LEPR, PEG10, BOC, COL6A3, UCHL1, ATP1A2, VSTM4, CDK14, LTBP2, COL8A2, SVEP1, ADAMTSL4, CCDC80, PNMA8A, RASSF8, ADAM33, ARHGEF25, SLC37A2, TMEM119, FLNC, RNASE2, C7, FABP3, PLXDC2, AHNAK2, SCG2, LOXL4, P3H3, CD109, PODN, CLIP3, EHD2, C8orf88, ANTXR1, RIMKLB, ANGPTL1, PLIN4, KCNE4, KANK2, LMOD1, GFPT2, ISM1, EML1, MYH10, SERPINA5, CCL11, SYNM, HOPX, PCSK1, CTSG, ARHGEF4, CDON, ACTA2, GPER1, CHRNA3, CGB5, FKBP10, ACTC1, HTRA1, ELANE, TPM2, RBMS3, SELENOP, LRRN4CL, GPBAR1, NTS, COX7A1, DUOXA1, NCS1, CRABP2, MAMDC2, SMOC2, EFS, GPX3, MYOM1, CHRDL1, TGFB1, IGFBP6, TGFB2, HDGFL3, CERCAM, EGFR, EFEMP2, OMD, SELP, PKIA, FNDC1, ECRG4, FBN1, ABCC9, FERMT2, KRT7, ICAM3, PLAGL1, CHRD, SCARF2, PCDHGB7, TGFB3, THBD, MFAP4, RBP7, SERPINE2, TMOD1, CHRDL2, CPXM2, TNS1, RAB6B, COL4A5, HAVCR1, PDLIM7, CCL13, TF, BMP6, EHD3, RAB3B, PRIMA1, TSPAN18, SEPTIN5, CNTNAP1, TCEAL7, COPZ2, FBLN2, WNT7B, NPTXR, VGLL3, SOD3, VTN, IGF2BP1, DMD, THSD4, THBS4, FPR1, NR2F1, RAB31, ELN, LAMA2, CAV2, SACK1A, CMTM3, EPB41L3, FOLR2, CTHRC1, ITGA7, TIMP4, CALB2, BNC2, RBP4, TMEM88, PDLIM4, TSPYL5, CLDN6, ZNF521, CAV1, APBB1, SLCO2A1, ADAM12, NIBAN1, EPHA3, KCNK3, MYLK, TMEM47, ELAPOR2, CHI3L2, DKK1, SETBP1, C1QL1, TIMP2, DAAM2, FXYD6, GLT8D2, CRMP1, SLC2A4, MPZ, SRPX, FLNA, NPR1, SLC29A4, DES, JPH2, CST6, HAND2, AGT, SVIL, POPDC1, METTL24, HGF, UPK1B, PDE1A, FCRLA, SERPINF1, CDH2, RTL5, PTGIS, CLIP4, VSIG4, CSRP1, CTF1, PDE7B, EMP3, SCRG1, CYS1, IRAG1, SFRP1, LRRN2, GXYLT2, TAC3, TIPE3, RAI2, LYVE1, SV2A, CCM2L, CYTL1, EFEMP1, CXCL12, ST3GAL4, GNG4, SHISA2, DPYSL3, ATP8B2, JAM3, SRPX2, CCDC8, COL10A1, FOXC2, ANTXR2, MEOX1, KCNMB1, COL5A1, PI16, SLIT2, WASF3, SCN1B, BICC1, MYL9, AKR1C2, STON1, RTL8B, BMERB1, GLI3, EVC, OLR1, TFPI2, MARVELD1, LARP6, NPTX2, ANKRD65, AOX1, LAYN, LIMS2, CALHM2, PTGDS, CD36, PRUNE2, CPA3, TNC, SFRP4, A2M, MYH11, PITX1, MPDZ, PSD, FAM25A, LRRC17, P2RY14, HEG1, KLF15, ARL4D, ADH1B, TAFA5, GPC6, PLN, MSRB3, CRYAB, COL11A1, SPOCK1, CSF1R, LOX, TMEM61, FRZB, RBPMS2, SYNDIG1, SPARC, FAM110D, MAPK8IP1, CNN1, ARMCX1, C14orf132, MEDAG, C4A, DCLK2, REEP2, ICAM2, PDLIM3, MXRA8, IGFBP5, ADAMTS8, PPP1R3C, CASQ2, RGS4, DHRS9, COLEC12, MPO, ECM1, SCARA5, F13A1, CNTN1, SERPINF2, ALOX5AP, NTM, CPE, VLDLR, MN1, SNAP25, NEGR1, CILP, PLPPR4, TIMP3, TMEM121, NPTX1, INMT, FN1, TANC2, PDZRN3, FGFR1, SYN1, SLC7A2, KCNN3, OLFML2B, PRELP, C1S, FRMD6, SLIT3, NRP2, ETNK2, SORBS1, KRT5, CGNL1, FSTL3, RET, RRAD, TSPAN9, FSTL1, CCL19, SMAD9, FHL1, SIX2, SLC22A17, TUBB2B, MATN3, FGL1, MCC, EMILIN1, FAXDC2, TNXB, LTBP1, SSC5D, CFD, LAMP5, KIT, RGMA, HTRA3, MGP, HSPB7, FABP4, BARX1, THBS2, SYNC, TYRP1, ASPN, CLEC3B, PLAAT5, ITGA11, DIO3, PPP1R12B, FGF7, MFAP5, GREM1, BEX2, PRICKLE2, EDNRA, FBLN5, PAPPA, NPW, CPNE8, DIRAS3, GAS1, S1PR3, MMP11, SOX15, GAMT, CDH11, JAM2, CPED1, CKB, PRAME

Column: Table1.XLSX-Sheet1-Gene_set_B
Caption: Click here for additional data file
Genes (32): CCL15, PHGR1, VIPR1, ABO, GPA33, BCL2L14, CASP5, PRKCG, MYB, LRRC19, GSDMB, REC8, ANKRD36C, LRRC66, CCL20, SP5, KCNQ1, DEGS2, HSD11B2, NEURL3, MAMDC4, RNF43, CXCL3, ASCL2, CES3, ERICH2, MISP3, AMH, CXCL2, BRME1, OBP2B, SNORC
